Paper: PMC11881431
Gene lists read by software from the paper's tables and supplementary files (Rummagene). Names were converted to human gene symbols, whatever the organism studied; row order is not kept.

Column: 12951_2025_3228_MOESM1_ESM.docx-2-Hub_gene
Genes (8): CD4, CDH1, CYP2E1, EGFR, ESR1, HSP90AB1, HSPA1B, PPARGC1A
